Gene lists read by software from the paper's tables and supplementary files (Rummagene). Names were converted to human gene symbols, whatever the organism studied; row order is not kept.

Genes (12): CARS1, CLIP1, DIDO1, ERBB4, EXT1, FHIT, FHL2, KDR, LRP1B, LSAMP, PRKN, WNK2
Column: 41426_2018_145_MOESM8_ESM.xlsx-Sheet1-In_vitro
Caption: oncogenes and 8, 11, and 7 integrations in tumor suppressor genes, respectively (Supplementary Table **3**)  Supplementary Table 3

Genes (21): AHI1, BCL3, CAMTA1, CHL1, DLG1, EGFR, EMP2, EPB41, FDPS, FOXP1, GNAI2, MAP2K7, PAX5, PER2, PPP2R2C, SPATA4, STYK1, TGFBR2, TGM3, TNFRSF1B, TRIM35
Column: 41426_2018_145_MOESM8_ESM.xlsx-Sheet1-HBeAg
Caption: oncogenes and 8, 11, and 7 integrations in tumor suppressor genes, respectively (Supplementary Table **3**)  Supplementary Table 3

Genes (13): BMP5, CCN6, CUL1, DMD, FGF5, GNA12, IQGAP2, JAZF1, PPM1L, RHOH, SERPINB5, UBIAD1, VAV2
Column: 41426_2018_145_MOESM8_ESM.xlsx-Sheet1-HBeAg_-
Caption: oncogenes and 8, 11, and 7 integrations in tumor suppressor genes, respectively (Supplementary Table **3**)  Supplementary Table 3

Paper: PMC6081408
